Paper: PMC3776700
Gene lists read by software from the paper's tables and supplementary files (Rummagene). Names were converted to human gene symbols, whatever the organism studied; row order is not kept.

Column: bjmg-14-02-25.nxml--Gene; bjmg-14-02-25.nxml--Unnamed_0; bjmg-14-02-25.nxml--Genes
Caption: The methylation percentage distribution by sex is given in **Table 5**  Percentages of methylation according to genderPMS2MSH6MLH1MSH2MGMTMSH3MLH3
Genes (7): MGMT, MLH1, MLH3, MSH2, MSH3, MSH6, PMS2
